Paper: PMC12247141
Source: Rummagene, which extracts columns of genes from supplementary tables. Genes are given as human symbols even where the study used another organism, and not in the table's order.

Column: Supplementary_Table_S1.pdf-0-Gene
Genes (12): ATF4 NIBAN1 SQSTM1 DNAJC10 CREB3 MAP1LC3B CREB3L2 CREBRF DDIT3 OS9 SEL1L WFS1
